Paper: PMC10126306
Source: Rummagene, which extracts columns of genes from supplementary tables. Genes are given as human symbols even where the study used another organism, and not in the table's order.

Column: Table_1.xls-Supplementary_Table_S1-Unnamed_1
Caption: COVID-19, and the other group of 165 genes are down-regulated ( Figure 2D and **Table S1**)  Click here for additional data file
Genes (192): FASLG, CBLB, POLR2A, TDO2, HLA-DRA, CD28, IKZF3, CD247, MKI67, CD6, BCL2L11, HLA-E, ZEB1, GADD45GIP1, MELK, CD37, SH2D1A, NOTCH3, CEACAM8, MAPK1, S100A8, CXCL10, CRTAM, PECAM1, STAT5A, ITGB1, TFRC, STAT3, AXL, MPO, IGSF6, KLRK1, GBP1, TARP, FCGR3A, ITK, ENTPD1, CD53, JCHAIN, CD63, FCGR2B, CD226, CD2, CCNB2, IFIH1, HLA-C, CCL21, IFITM1, OAS1, MYC, SIT1, LST1, IL7R, IRS1, CX3CL1, CD244, GZMK, EOMES, TOP2A, RPS6, HLA-DQA1, CSF2RB, BCL2, ITGB7, TNFRSF9, ITGAX, CTLA4, CD69, AKT1, CXCR6, GRAP2, IKZF1, M6PR, IFI44L, CD79A, SELL, CD74, CDK1, CD86, TYROBP, ID3, CA4, HLA-DOB, CXCL13, HLA-DMB, CD3G, EGR3, CD27, VEGFA, SAMHD1, GZMH, PIK3CA, TNFRSF4, ITGAM, KLRD1, IGF1R, FOXO1, HLA-DOA, CCR6, JAML, CCR4, TAGAP, PTPN11, ITGAE, TNFAIP8, ICOSLG, GZMB, FCGR3B, MMP9, PIK3CD, FOXM1, ADORA2A, AIF1, HLA-DPB1, MX1, BTLA, NCAM1, ITGA1, HLA-A, CD40LG, OAS3, STAT1, TLR8, CD1C, LRP1, PTGS2, FUT4, HLA-DPA1, IL2RB, CCR7, PTEN, CD52, HLA-B, TGFB1, PTPN6, CD3D, CXCR4, CD3E, TCF7, TBX21, CXCL9, CD4, NRP1, MRC1, LMNA, CIITA, KLF2, CD8A, CD48, MS4A1, KLRB1, KREMEN1, IL12A, LAPTM5, CD47, KLRF1, BUB1, LAMP1, EGR2, CXCR2, CD8B, SRGN, HLA-DMA, CD83, SNAI2, IL2RG, ABCF1, OAS2, PTPRC, IDO1, CTSS, TIGIT, NKG7, CCL5, CCL17, GATA3, LYZ, KLRG1, PRDM1, RORC, NFATC1, RB1, ADGRE5, HLA-DRB1, MAD2L1, ICOS, CDKN3, IKZF2, SKAP2, ITGAL, CEACAM1, CCL22

Column: Table_6.xls-Supplementary_Table_S6-Unnamed_4
Caption: we obtained 1446 BP, 23 CC and 39 MF by enriching 40 IADEGs ( **Table S6**)  Click here for additional data file
Genes (40): TGFB1, FCGR3A, GBP1, CCL5, IKZF1, PIK3CA, FASLG, PRDM1, CD247, S100A8, KLRB1, CD226, CCR7, CEACAM1, BCL2, MAPK1, VEGFA, ENTPD1, FOXO1, CXCL9, CBLB, TLR8, IFIH1, PTGS2, PTPN11, STAT1, TNFRSF9, CDKN3, AKT1, SAMHD1, BCL2L11, CXCR6, ITGB1, MKI67, ITGAM, AXL, CTLA4, STAT3, ADORA2A, MMP9

Column: Table_5.xls-Supplementary_Table_S5-Supplementary_Table_S5_1007_inflammasome-associated_genes
Caption: screened from 1007 inflammasome-associated genes, which were obtained from GeneCards database and CAIB ( **Table S5**)  Click here for additional data file
Genes (945): RNASEL, RBCK1, LEMD3, MALT1, HMGB1, USP47, B3GAT1, STUB1, CASP8, NLRP10, IRF7, CCL20, GSDMB, ABL1, MATN2, PLK4, IL23A, TLR4, CD46, GSTO1, NXPE4, TEX12, IL1B, EHMT1, FASLG, TOMM40, IL12B, P2RY11, STAT1, NLRP4, ECE1, RSAD2, EIF4B, PRKAA2, ADIPOQ, IL4, CNPY3, NCR1, IFT46, PDCD1, ITPKC, SLC25A4, SNRNP70, MAP4, CFLAR, TRAF6, GABARAPL2, IL1A, SAMD3, ITCH, ZC3H12A, TSLP, NAMPT, CUL3, SFTPB, ULK1, SREBF2, TNFSF10, NUP214, ZFP91, CXCR6, BRCA1, WAS, GSDME, USP5, MARCHF7, NAPRT, DDX6, CNR1, HDAC6, NOD2, BCL2L11, DNM1L, STXBP3, S100A12, CERS5, IL15, BID, GOLPH3, CC2D1A, MIB1, TNFAIP3, CDC37, THY1, LY96, SPATA2L, CORO1B, HELLS, MTDH, PRKN, PROKR1, FPR2, EGFR, KCNJ2, LAMTOR1, CAMK2B, MID2, OLR1, PLCL1, CXCL1, CBLB, BACE1, ACKR2, ARRB2, AQP3, RND1, CANT1, FOSL2, FOS, SLAMF8, TFEB, TMBIM6, USP13, SCNN1B, RAB5A, TFAM, HSP90AB1, TAX1BP1, PLA2G6, KLRB1, FFAR1, MIF, DPP4, RIPK3, SLC30A6, ANXA1, PTGER4, TXK, KEAP1, SELP, MBP, DDX10, NOS3, CLDN5, IFNG, CCL2, HSPA8, DICER1, RNF31, USP7, PELI2, CARD11, TRAF3, PELI1, CASP5, TLR6, MTOR, MPEG1, NPM1, OSBP, HSPA1L, TNFSF13B, LRRK2, CBL, HNRNPA2B1, ARRDC3, IRF2, PYDC5, NEDD8, TET2, LRRFIP2, RNH1, APOA1, CD247, BIRC2, SCN3A, KCNN4, OSBPL1A, IKBKE, FCGR1A, TRPV4, STEAP4, PRRC2C, FTO, SEC22B, ABRAXAS2, ZNF7, TACR1, HTR3A, DAPK1, NLRP3, WWP2, NR3C1, DNAJC28, PHKA1, CHI3L1, NLRX1, NLRP6, DROSHA, BLOC1S6, MAS1, CUL1, CHUK, ELF3, EIF4G1, ATG16L1, CEBPE, NLRP14, IRAK1, JUND, ARIH2, FUNDC1, FCER1G, STMP1, SARM1, TRIM65, MAPK10, KPNA1, RPAP3, ATM, TNF, MAPK14, HTR1A, CHRNA7, DPY30, VTN, PSMC5, IL17A, MAPT, CASP4, GSDMC, SEMA4D, USP30, BIRC3, OPTN, SESN2, CEBPB, OSM, MYO1C, VASP, B2M, UBE2N, SLC22A12, PDE4B, CCL19, MAP3K20, FKBP5, TBK1, SQSTM1, TMEM25, POP1, SPI1, BCL10, LARP1, BAK1, APOC3, SERBP1, TNFSF9, IL13, PYDC2, NLRP9, PPARG, IL18BP, CRHR2, SHARPIN, NRXN3, ADORA2A, KCNJ8, CERS2, MLKL, CASP9, GDF3, MFGE8, IL18R1, CARD16, GBP1, SLC7A11, IFIH1, CHMP4B, NFKB1, VEGFA, LSM4, HUWE1, TIRAP, USP21, ILF2, FFAR4, CD274, LTBR, BTK, NLRP2, ENTPD1, CD226, MAP2K4, FLT3, GBF1, CSF1, IGF2R, HNRNPC, P2RX4, GABARAP, PRKCD, YWHAQ, TLR3, CRKL, MAP1LC3B, C3AR1, EPO, YAP1, TRIM8, DNMT3A, GPBAR1, CSNK1A1, SPAST, IL1RAP, TIMP1, H2AX, CLEC4D, PIF1, CFTR, CIRBP, ARMC2, IL6, UBR1, RNF214, PARP1, CLEC6A, ANAPC10, GPSM3, DPEP1, NLRP13, HOXD13, DYSF, CLEC7A, GJA1, ATP6AP1, SOD2, SRD5A2, HSPA4, TICAM1, HPSE, ORMDL3, ZFP36, RAB1A, SOCS1, REL, RBX1, RGS11, NAA15, HK1, TRIM21, TLR10, MAPK8, IL19, BCL2, TGIF1, FYN, NOS2, IL32, FOSB, ATG5, TXN, TLR2, MAPKAPK3, KRT8, VIM, SREBF1, MUC1, SIRT2, NR4A2, LPAR5, MAP3K8, DDIT4, KLF11, MAPK12, TRIM22, RANGAP1, FCGR3A, PKD2, POLR3K, ANGPTL4, FAM184A, MT-CYB, CASP1, NLRP12, UBE2D3, UBE2D2, IRAK4, U2AF1, ITGB1, FSTL1, CXCL9, CREB1, YWHAE, DRC7, SLC11A2, UBE3A, NPPA, CHRFAM7A, PCSK9, IKBKB, NPPB, SOD1, CNR2, AXIN1, CDKN3, NLRP7, ADAMTS14, C3, LBP, IL33, HCAR1, MAP2K7, TGFB1, IL6ST, FURIN, CNOT8, CNBD2, CARD8, TNFRSF9, GIGYF2, BCL2L1, GSDMD, GATM, MAP3K7, CCL3, ADAM17, FOXO1, IFI16, S100B, GZMA, KRT18, HIF1A, BCL3, TMPRSS15, MLX, GABARAPL1, PANX1, EPS15L1, CORT, SELE, CD14, NRG1, NFAT5, FGF2, BACH1, FNDC5, ITLN1, ATF4, PRF1, BCO2, PYCARD, IAPP, CTSV, NLRP1, NLRC4, TREM1, THBD, ENTPD5, HSF1, PDLIM1, MAPK1, PHB2, GSK3B, CASR, DHX9, GPR65, ERN1, RIPK1, CEP131, TP53, LIG3, NOD1, TNFSF12, DHX33, TAB2, INPP4B, TRIM28, NFATC2, CAPN1, RETREG1, EVA1A, LIM2, PF4, MFN2, GBP5, PINK1, PRDM1, TLR8, TARDBP, PSMB8, GEMIN5, SP1, USP50, GPRC6A, IRF8, RIPK2, NCF1, TYK2, PTPN2, PIGH, FN1, TRIM33, VCAM1, NFKB2, OSMR, TBC1D9, YWHAH, SOCS3, ERAP2, SYNE1, STING1, FMR1, TRAF2, FANCC, PML, RBP4, DRD2, CYLD, CAMP, ERC1, NR0B2, ATG3, PLCG2, IRF5, ACE2, IL18, ATF6, NFE2L2, PGM1, HLA-G, TMSB4X, AMOTL1, AGER, TRIM59, NLRP2B, TSHZ2, NFKBIE, EDN1, SKP1, TLR9, ACTR3B, NR1H3, FOSL1, CMPK2, MCM4, PTGDR, MAPK9, APOE, MRE11, CIAPIN1, TRIM11, IKZF1, WDR1, CTSB, CNOT12, SIGLEC1, MARK4, TICAM2, ALG9, SAA1, MERTK, IL2, HMGCR, LAMTOR3, SC5D, HCRT, RALB, ACTR3, LPIN2, MTNR1B, PLXNB2, HSPA1A, LGALS3, NR1H2, OR6A2, PTGS2, UBR5, SLAMF1, HSF2, AGT, CYBB, MAP2K6, TRIM16, TLR1, SLC7A10, FASN, AMOT, BRCC3, CDK5, IRAK3, RTN1, TAC1, NLRP8, ENPP2, IL22, NAIP, KDM1B, DEPTOR, EIF3F, NUP107, HS3ST2, EP300, VPS4B, BECN1, C9, APAF1, DUSP10, UBC, INPP5D, CFHR1, KLF4, TRIM31, EIF2AK2, VDAC1, FMO1, RAC1, INS, GPR171, SUGT1, SERPINA12, SCAP, XDH, CAPN5, ESR1, AURKA, SON, ALMS1, BAX, CASP3, A3GALT2, ADGRE2, MMP2, TP73, SYNGAP1, TPM4, STK11, STAT3, TRPA1, MAPK13, DDX3X, BMPR2, AHR, TIFA, IL13RA2, UMOD, AP5M1, PIK3CA, SCAF11, ITGB2, SNAI1, CEACAM1, GBP6, ESR2, PIEZO1, SLC5A1, C7, RNF125, NT5E, CGAS, APP, SLPI, IKBKG, ANO1, DUSP1, SIRT3, VPS28, ACTA2, NSFL1C, SNX2, IL1RAPL2, YEATS2, NGF, ACTL6A, TNRC6B, MEFV, CPTP, PCED1A, RELA, NR4A1, AXL, FADD, UBR2, PIK3CG, DDX19A, UBE2D1, FGL2, CD36, PKM, SESN1, HIPK3, MRPS27, P2RX7, CARD9, MUC5AC, MANBA, EHD2, CLEC5A, TRIM25, JAK2, DCP1A, HAVCR2, TRIM24, CD209, DYNC2H1, RELB, DPP9, AKT1, MVK, SERPINB2, TAGLN, ATN1, PPP1R12B, GNAQ, IL1R1, PLA2G7, CXCL8, MOG, LACC1, CFH, PDLIM7, EREG, PTPN11, FAF1, FOXO3, BTN1A1, IRF3, NEDD4, TRAPPC12, ATP10D, SLC6A4, IL37, CHEK2, SEPTIN9, ELOVL6, JUNB, SERPINA1, APOL1, FANCA, TSPO, DHX15, UCP2, ABCA1, IRF4, PTPN22, FLNA, ZNF608, CFHR3, SLC1A5, EIF4G2, CAPZA2, VDR, RMDN1, IL27, SNX5, ITGA5, NFKBIA, WDR90, TGM2, FOXG1, MAVS, IL20, S100A9, MAP1LC3C, IL38, NAA10, LRMDA, ALK, NLRP11, SPATA2, IL26, ADAM10, GFAP, MAP2K3, NPNT, DCP2, PIM1, SUV39H1, CYBRD1, FSTL5, ABHD5, ENTPD7, TNIP1, CCL5, UCHL5, STAMBP, PCSK6, FBXO31, DNAH8, CCR7, TMEM260, MAP2K1, ZNF512B, CH25H, FLG, PLIN2, TLR7, TNFAIP2, MAPK3, PTX3, PRKRA, NLRC3, ALPL, RAB32, CCDC85C, NFKBIZ, BCL6, CD44, DMD, EPHA2, LDLR, ARHGAP27, TREX1, HMOX1, H2BC21, SIGLEC14, IL31, ANO6, MRTFB, C1QTNF9, SLC16A4, CASP12, CARD6, PPIP5K1, STXBP2, GDF15, CCRL2, CFHR2, SUMO1, SYVN1, NLRP5, TNFRSF1B, CHL1, UBE2E1, NFKBIB, IL1RN, GLTP, IFNB1, PDLIM5, CHRNA5, HSPD1, YWHAG, NPR1, IL10, HSPB8, MAP1LC3A, GLMN, NDUFA13, IRGM, ZYG11B, NOX1, FLII, IRF1, ATP6V0A2, NR1I2, ITGAM, RIGI, S100A8, ATP1B3, ASCL2, TIMD4, SPOP, NCKAP1L, FAM219A, MYD88, BSG, CTLA4, PRKD1, PSTPIP1, ATAT1, NPY1R, TLR5, HSP90AA1, IGSF3, CASP7, SKA3, CTSW, CTSG, DPP8, YWHAB, NNT, SYK, TAS1R3, MKI67, OGG1, STIM1, NOX4, BRD4, USP8, JAK1, AIM2, BTRC, CLU, IFNA1, PIK3CB, SULF2, NLRC5, CTSC, TRPM2, H2BC26, SIRT1, IFNL1, ZER1, CYBA, COX5B, FBXL2, TREM2, LEP, STX11, NEK7, CD40, YWHAZ, ZBP1, ERAP1, CAMK2N1, CLINT1, BCL9L, PYDC1, H2AC18, SNCA, IL36G, C5, SENP3, UBE2G1, PGS1, PXN, LGALS9, UBE2O, KCNA3, MAPK11, MID1, SAMHD1, MAPRE1, CARD18, CCL4, ANXA2, FARP2, P2RY2, MMP9, CASP6, RHOB, PKN2, TMEM267, PDCD6IP, CDCA2, TXNIP, SLC2A1, P2RY1, ATG7, CCR2, TUBB6, JUN, IFNAR2, TRIM40, CTSH

Column: Table_2.xls-Supplementary_Table_S2-Unnamed_4
Caption: the kmeans clustering method, the PPI network can be divided into five clusters ( **Table S2**)  Click here for additional data file
Genes (190): ABCF1, EOMES, CXCR4, MAPK1, ITGB1, MKI67, CXCL10, PTEN, IRS1, IFI44L, SH2D1A, CD69, FUT4, AXL, CD52, MX1, NCAM1, FOXM1, FASLG, MMP9, CD53, CD2, HLA-DPB1, ENTPD1, STAT5A, IL2RG, LRP1, FOXO1, M6PR, MYC, CD48, HLA-DMA, VEGFA, TCF7, GRAP2, IFIH1, IKZF3, RB1, CD244, TOP2A, SRGN, LMNA, TDO2, CD3G, CD6, BCL2, MELK, ITGB7, SELL, RPS6, CEACAM1, RORC, LST1, NKG7, IL7R, AIF1, TFRC, TNFRSF4, BTLA, PTPRC, HLA-A, CCL17, ITGA1, EGR3, PIK3CA, KLF2, CD74, FCGR3B, STAT3, HLA-DRA, CA4, KLRF1, CD47, HLA-B, TIGIT, MAD2L1, CX3CL1, HLA-DRB1, CD40LG, CSF2RB, HLA-C, CD8B, GADD45GIP1, ZEB1, NFATC1, PTPN11, KLRG1, CCL21, HLA-E, POLR2A, CCL22, NRP1, CD3E, SAMHD1, SIT1, CIITA, KREMEN1, CD86, CD247, CD3D, CBLB, OAS3, CXCR6, KLRK1, CD8A, ITK, HLA-DPA1, MRC1, ID3, BCL2L11, MPO, TYROBP, KLRD1, GZMK, ICOS, FCGR2B, CD83, LYZ, TNFAIP8, ITGAE, NOTCH3, IKZF2, SKAP2, SNAI2, CXCL13, KLRB1, S100A8, HLA-DMB, ADORA2A, TNFRSF9, CD27, IDO1, CD28, CEACAM8, CCR6, CDKN3, PRDM1, IKZF1, CD1C, PIK3CD, JAML, STAT1, CDK1, CCR4, CD226, HLA-DQA1, CD4, CXCR2, TAGAP, EGR2, CD63, CCL5, IGF1R, CXCL9, HLA-DOB, LAMP1, IGSF6, PECAM1, GATA3, TBX21, CRTAM, GZMB, ITGAL, GBP1, OAS2, GZMH, BUB1, AKT1, HLA-DOA, CD79A, IFITM1, ITGAX, ICOSLG, CD37, CCR7, PTGS2, TLR8, JCHAIN, FCGR3A, LAPTM5, CTLA4, CTSS, TGFB1, PTPN6, IL12A, ITGAM, MS4A1, CCNB2, IL2RB, OAS1
